Paper: PMC9611151
Gene lists read by software from the paper's tables and supplementary files (Rummagene). Names were converted to human gene symbols, whatever the organism studied; row order is not kept.

Column: pharmaceutics-14-02251.nxml--Strain_No; pharmaceutics-14-02251.nxml--Unnamed_0
Caption: All the three silent mutations observed in all the multidrug-resistant strains were successfully amplified (**Table 2**)  List of missense and silent variants identified in TAC1B gene of Candida auris isolatesStrain No.CA1CA2CA3CA4CA5CA6CA7CA8CA9CA10CA11CA12CA13CA14CA15CA16CA17CA18CA19
Genes (14): CA1 CA10 CA11 CA12 CA13 CA14 CA2 CA3 CA4 CA5A CA6 CA7 CA8 CA9
